Paper: PMC6120253
Gene lists read by software from the paper's tables and supplementary files (Rummagene). Names were converted to human gene symbols, whatever the organism studied; row order is not kept.

Column: MOL2-12-1498.nxml--Unnamed_0
Caption: Our results showed numerous ABC transporters to be overexpressed in KPC tumors compared to **1**  mRNA expression of ABC transporter genes during pancreatic cancer progression in a KPC mouseABCA1ABCB1ABCC1ABCC2ABCC4ABCC5ABCG2
Genes (7): ABCA1, ABCB1, ABCC1, ABCC2, ABCC4, ABCC5, ABCG2
